Gene lists read by software from the paper's tables and supplementary files (Rummagene). Names were converted to human gene symbols, whatever the organism studied; row order is not kept.

Genes (6): CD274 CEP290 PCCA SCN1A SMN2 SYNGAP1
Column: 41467_2020_17093_MOESM7_ESM.xlsx-tissues-Supplementary_Data_4_ASO_sequences
Caption: a uniform phosphorothioate backbone and methoxyethyl at the 2′ ribose position (2′MOE-PS) (Supplementary Data **4**)  Supplementary Data 4

Genes (14): ACOT8 C1orf52 CD274 CENATAC DHX9 EYA3 GLYR1 MRGBP PARG PCCA SCN1A SYNGAP1 TEP1 TMEM208
Column: 41467_2020_17093_MOESM6_ESM.xlsx-NMD_events-Supplementary_Data_3_NMD_events_from_RNA-seq_analysis_used_for_CHX_validations
Caption: of each event type (cassette exon, alternative splice sites, and alternative intron; Supplemental Data **3**)  Supplementary Data 3

Genes (10): ACOT8 C1orf52 CENATAC DHX9 EYA3 GLYR1 MRGBP PARG TEP1 TMEM208
Column: 41467_2020_17093_MOESM9_ESM.xlsx-Supp_Fig_1-Unnamed_1

Genes (14): ACOT8 C1orf52 CD274 CENATAC DHX9 EYA3 GLYR1 MRGBP PARG PCCA RPL32 SYNGAP1 TEP1 TMEM208
Column: 41467_2020_17093_MOESM8_ESM.xlsx-Sheet1-Supplementary_Data_5_Primers_used_in_this_study
Caption: All primers used in the study are in Data Supplementary **5**  Supplementary Data 5

Paper: PMC7347940
